Paper: PMC2481274
Gene lists read by software from the paper's tables and supplementary files (Rummagene). Names were converted to human gene symbols, whatever the organism studied; row order is not kept.

Column: pone.0002737.s002.xls-Sheet1-Lesional_vs_Nonlesional
Caption: IL1F7, CCL27, F3; and genes involved in signaling pathways such as WIF1, ADRB2, TIMP3 (**Table S2**)  Fold change (fc; log2 transformed) and q Value (calculated by FDR) of the top 50 probe sets down-regulated in lesional skin compared with nonlesional skin in psoriasis. Also listed are the log2 transformed fold change and q Values of these genes when comparing nonlesional skin with normal skin from healthy donors. All data was GC-RMA normalized. The table is available at: http://www.medimmune.com/translationalscience/data/psoriasis2007/.(0.03 MB XLS)  Click here for additional data file
Genes (28): ADRB2, AHNAK2, BTC, CCL27, CDHR1, CIRBP, CLDN8, F3, FABP7, GAL, HSD11B1, ID4, IL37, KRT77, LAMB4, MACROD2, MSMB, PAPLN, PDK4, POSTN, SOX5, THRSP, TIMP3, TPPP, WDR72, WIF1, ZBTB16, ZDHHC11

Column: pone.0002737.s003.xls-Sheet1-Unnamed_3
Caption: skin are transcription factors such as JUN, JUNB, FOSB, ATF3, NR4A2, PER1, EGR1, MAFF (**Table S3**)  Fold change (fc; log2 transformed) and q Value (calculated by FDR) of the top 50 probe sets down-regulated in nonlesional skin compared with skin from healthy donors. Also listed are the log2 transformed fold change and q values of these genes when comparing nonlesional skin with lesional skin. All data was GC-RMA normalized. The table is available at: http://www.medimmune.com/translationalscience/data/psoriasis2007/.(0.03 MB XLS)  Click here for additional data file
Genes (33): ADAMTS1, ADM, ANXA1, APOLD1, AREG, ATF3, BHLHE40, CCN1, CXCR4, DCD, EGR1, ERRFI1, FABP4, FOS, FOSB, GADD45B, IL6, JUN, MUC7, NAMPT, NEDD9, NFIL3, NR4A1, NR4A2, PIP, RGS1, SCGB1D2, SCGB2A2, SLC2A3, SOCS3, STC1, TCIM, ZFP36

Column: pone.0002737.s001.xls-LS_vs_NS_all_genes-Unnamed_3
Caption: whereas it is slightly down-regulated in nonlesional skin compared with skin from healthy donors (**Table S1**)  Fold change (fc; log2 transformed) and q Value (calculated by FDR) of the top 100 probe sets up-regulated in lesional skin compared with nonlesional skin in psoriasis. Also listed are the log2 transformed fold change and q values of these genes when comparing nonlesional skin with normal skin from healthy donors. Type I IFN-inducible genes are designated by the IFNI column. The table is available at: http://www.medimmune.com/translationalscience/data/psoriasis2007/.(0.04 MB DOC)  Click here for additional data file
Genes (72): ADAMDEC1, AKR1B10, ARSF, ATP12A, BMAL2, CCL18, CCL20, CD24, CHI3L2, CHRNA9, CLEC7A, CXCL10, CXCL8, CXCL9, EPSTI1, FCHSD1, GDA, GJB2, GPR15LG, GZMB, HERC6, HPSE, HYAL4, IFI27, IFI44L, IGFL1, IL36G, ISG15, KLK13, KLK6, KRT16, KYNU, LCE3D, LCN2, LRG1, LTF, MMP12, MX1, OAS1, OAS2, OASL, PI3, PRSS27, RGS1, RGS20, RHCG, RRM2, RSAD2, S100A12, S100A7, S100A7A, S100A8, S100A9, SERPINB13, SERPINB3, SERPINB4, SLC26A9, SLC5A1, SLC6A14, SOD2, SPRR1A, SPRR2B, SPRR3, STAT1, TCN1, TGM1, TMPRSS11D, TMPRSS4, TREX2, VNN1, XDH, ZC3H12A

Column: pone.0002737.s004.xls-IFNa2a_up-reg-Gene_Symbol
Caption: type I IFNs. The top 50 probes upregulated by leukocyte IFN are listed in **Table S4**  Fold change (fc; log2 transformed), P values, and mean signal intensities for the top 50 probe sets up-regulated from the in vitro stimulation of normal human keratinocytes with leukocyte IFN. Normal human keratinocytes were stimulated with human leukocyte IFN. Replicates of three were run for both the untreated samples and the stimulated samples. A paired Student's t-test was used to calculate the P values. All data was GC-RMA normalized. The table is available at: http://www.medimmune.com/translationalscience/data/psoriasis2007/.(0.11 MB XLS)  Click here for additional data file
Genes (32): CXCL10, DTX3L, EPSTI1, GBP1, HELZ2, HERC5, HERC6, IFI44, IFI44L, IFIH1, IFIT1, IFIT2, IFIT3, IFIT5, IFITM1, IRF7, ISG15, LAMP3, MX1, MX2, NLRC5, OAS1, OAS2, PARP9, PLSCR1, RIGI, RSAD2, SAMD9, SP110, STAT1, TRIM21, USP18

Column: pone.0002737.s004.xls-IFNbeta_up-reg-Gene_Symbol
Genes (108): ACE2, ADAR, ANKFY1, APOL2, APOL6, BTN3A2, CASP1, CASP7, CASP8, CH25H, CLEC7A, CMTR1, CNP, CTSC, CXCL10, DTX3L, EIF2AK2, EPSTI1, FAS, FBXO6, GBP1, GBP3, HELZ2, HERC5, HERC6, IFI16, IFI27, IFI35, IFI44, IFI44L, IFI6, IFIH1, IFIT1, IFIT2, IFIT3, IFIT5, IFITM1, IFITM2, IFITM3, IRF2, IRF7, IRF9, ISG15, JDP2, LAMP3, LAP3, LY6E, MASTL, MLKL, MOB3C, MX1, MX2, MYD88, NCOA7, NLRC5, NMI, OAS1, OAS2, OAS3, PARP12, PARP14, PARP4, PARP9, PHF11, PLAAT2, PLSCR1, PML, PNPT1, PSMB8, PSMB9, RAD50, RBCK1, RIGI, RSAD2, SAMD9, SAMD9L, SCO2, SLC25A28, SLFN12, SLFN5, SP100, SP110, STARD5, STAT1, STAT2, TAP1, TDRD7, TENT5A, TLDC2, TNFRSF25, TNFSF10, TREX1, TRIM14, TRIM21, TRIM22, TRIM25, TRIM26, TRIM38, TRIM5, TRIM56, TRIM69, UBE2L6, USP18, XAF1, ZC3HAV1, ZCCHC2, ZNF107, ZNFX1

Column: pone.0002737.s004.xls-IFNgamma_up-reg-Gene_Symbol
Genes (91): ALPK1, ANOS1, APOL2, APOL3, APOL6, BTN3A2, C1S, CACHD1, CASP1, CASP7, CASP8, CD248, CD47, CH25H, CIITA, CLEC2B, CXCL10, CXCL9, CYP1B1, DTX3L, EDNRA, EPSTI1, ERAP2, ETV7, FAM117B, FAS, FBXO6, GBP1, GBP2, GBP3, GLUL, HERC6, HLA-E, HSD17B2, HTR7, IFI16, IFI35, IFIH1, IFIT1, IFIT2, IFIT3, IFIT5, IL15RA, INPP1, IRF1, IRF2, IRF9, JDP2, KCNJ2, LAP3, MAP3K3, MCUB, MOB3C, MSRB1, NLRC5, NMI, OAS2, PARP12, PARP14, PARP9, PLA2G3, PLSCR1, PSMB8, PSMB9, PSME2, PSTPIP2, RAD50, RAPH1, RIGI, RNF19B, SECTM1, SERPING1, SP100, SP110, STAT1, STAT2, STEAP4, TAP1, TAP2, TLDC2, TRIM14, TRIM21, TRIM22, TRIM25, TRIM26, TRIM56, TRIM69, UBE2L6, WARS1, ZC3HAV1, ZNFX1

Column: pone.0002737.s004.xls-IFNleuk_5_up-reg-Gene_Symbol
Genes (14): DTX3L, IFIH1, IFIT1, IFIT5, IRF7, IRF9, ISG15, MX1, OAS2, PARP9, PLSCR1, RIGI, SP110, STAT1

Column: pone.0002737.s004.xls-IFNleuk_15_up-reg-Gene_Symbol
Genes (24): DTX3L, EIF2AK2, HERC6, IFI44, IFIH1, IFIT1, IFIT3, IFIT5, IRF7, IRF9, ISG15, LAMP3, MX1, OAS1, OAS2, PARP9, PLSCR1, RIGI, RSAD2, SP110, STAT1, TRIM14, TRIM69, ZC3HAV1

Column: pone.0002737.s004.xls-IFNleuk_50_up-reg-Gene_Symbol
Genes (62): CH25H, CNP, DTX3L, EIF2AK2, EPSTI1, GBP1, HELZ2, HERC5, HERC6, IFI16, IFI35, IFI44, IFI44L, IFI6, IFIH1, IFIT1, IFIT2, IFIT3, IFIT5, IFITM1, IFITM2, IFITM3, IRF7, IRF9, ISG15, LAMP3, MX1, MYD88, NCOA7, NLRC5, NMI, OAS1, OAS2, OAS3, PARP12, PARP9, PLSCR1, PNPT1, PSMB8, RIGI, RSAD2, SAMD9, SAMD9L, SP100, SP110, STAT1, STAT2, TAP1, TDRD7, TENT5A, TLDC2, TRIM14, TRIM21, TRIM22, TRIM38, TRIM5, TRIM69, USP18, XAF1, ZC3HAV1, ZCCHC2, ZNFX1

Column: pone.0002737.s004.xls-TNFa_up-reg-Gene_Symbol
Genes (30): BCL3, BDKRB1, BID, BIRC3, CCL20, COL12A1, CPNE8, CXCL10, CYLD, FAS, FZD8, GCH1, IFIH1, MMP28, NINJ1, PLAU, PPP1R3C, PSMB8, PSTPIP2, RELB, RIGI, SDC4, SOD2, SRCAP, STEAP4, TAP1, TNFAIP3, TNFRSF10B, TSLP, ZC3H12C
